Paper: PMC9204979
Gene lists read by software from the paper's tables and supplementary files (Rummagene). Names were converted to human gene symbols, whatever the organism studied; row order is not kept.

Column: 12920_2022_1289_MOESM1_ESM.docx-0-ACTG1
Caption: (Qiagen, Hilden, Germany). To screen common pathogenic deafness variants in the GJB2, SLC26A4, and MT-RNR**1**  Additional file1. Supplementary Table S1: Table of genes for the hearing loss sequencing panel
Genes (29): ALX3, BSND, CABP2, CCDC50, CDH23, CEACAM16, CHD7, CIB2, CLDN14, CLPP, CLRN1, COCH, COL11A1, COL11A2, COL1A1, COL1A2, COL2A1, COL4A3, COL4A4, COL4A5, COL4A6, COL9A1, COL9A2, CRYM, DIABLO, DIAPH1, GSDME, PJVK, WHRN

Column: 12920_2022_1289_MOESM1_ESM.docx-0-DIAPH3
Genes (29): ADGRV1, DSPP, ECM1, EDN3, EDNRB, ELMOD3, ESPN, ESRRB, EYA1, EYA4, FGF3, FGF8, FGFR1, FGFR3, FLNA, FOXI1, FREM1, FXN, GATA3, GIPC3, GJB1, GJB2, GJB3, GJB6, GLYAT, GPSM2, GRHL2, GRXCR1, HARS1

Column: 12920_2022_1289_MOESM1_ESM.docx-0-HARS2
Genes (28): HGF, HMX1, HOXA2, HSD17B4, IL13, ILDR1, KARS1, KCNE1, KCNJ10, KCNQ1, KCNQ4, KITLG, KRT9, LAMA3, LARS2, LHFPL5, LOXHD1, LRTOMT, MARVELD2, MITF, MPZ, MSRB3, MYH14, MYH9, MYO15A, MYO1A, MYO1E, MYO3A

Column: 12920_2022_1289_MOESM1_ESM.docx-0-MYO6
Genes (29): MYO7A, NDP, NDRG1, NEFL, NELL2, NF2, OPA1, OTOA, OTOF, OTOG, OTOGL, P2RX2, PABPN1, PAX3, PCDH15, PCDH9, PDZD7, PMP22, PNPT1, POLR1C, POLR1D, POU3F4, POU4F3, PROK2, PROKR2, PRPS1, PTPN11, PTPRQ, PTPRR

Column: 12920_2022_1289_MOESM1_ESM.docx-0-RDX
Genes (29): RPGR, SALL1, SALL4, SEC23A, SEMA3E, SERPINB6, SIX1, SIX5, SLC17A8, SLC19A2, SLC26A4, SLC26A5, SMAD4, SMPX, SNAI2, SOX10, STRC, TBC1D24, TCIRG1, TCOF1, TECTA, TIMM8A, TJP2, TMC1, TMEM126A, TMIE, TMPRSS3, TMPRSS4, TNC
